Paper: PMC8828289
Gene lists read by software from the paper's tables and supplementary files (Rummagene). Names were converted to human gene symbols, whatever the organism studied; row order is not kept.

Column: main.nxml--Cytohubba
Genes (10): IL6, CASP3, MAPK1, MAPK14, PIK3R1, RELA, TP53, MAPK8, PTGS2, TNF

Column: main.nxml--Unnamed_4
Genes (10): RELA, MAPK8, MAPK14, CXCL8, CCL2, LCK, IL2, IL6, IL4, TNF

Column: mmc1.docx-1-Names
Caption: Supplementary data 1
Genes (44): MAPK14, PTGS1, CXCL8, LCK, IL2, FGF2, MAPK8, ADAM17, NOS2, ACE2, CD209, SLC10A7, ALB, ARF1, HPGDS, PPARG, SLC10A4, DPP4, MCL1, ANXA5, ACE, EGFR, CASP3, TTR, IL4, BAX, RELA, NOS3, CCL2, PIK3R1, UQCC2, FKBP1A, LCN2, TNF, PTGS2, PIK3CG, F10, CD3G, CTSB, IL6, TP53, MAPK1, KPNB1, BCL2

Column: mmc1.docx-2-Names
Caption: Supplementary data 1
Genes (35): TP53, IL4, CASP3, MCL1, BAX, PTGS1, BCL2, KPNB1, PIK3R1, ANXA5, IL6, MAPK1, PIK3CG, PTGS2, DPP4, CD3G, CCL2, ADAM17, NOS2, HPGDS, PPARG, LCK, ACE2, IL2, LCN2, MAPK14, ARF1, ALB, CXCL8, FGF2, TNF, MAPK8, EGFR, TTR, RELA
